Paper: PMC4054007
Source: Rummagene, which extracts columns of genes from supplementary tables. Genes are given as human symbols even where the study used another organism, and not in the table's order.

Column: gb-2013-14-7-r74-S6.XLS-minigene_primers-Gene_symbol
Caption: and its flanking 350-500 bp intronic regions were amplified by PCR (see Additional file **6**)  Additional file 6Supplementary table S5. Primers used for constructing minigene splicing reporters  Click here for file
Genes (10): BCL2A1 SANBR PARP15 MX1 NTPCR PPIL3 SP140 SHMT1 CLEC2D ITM2C

Column: gb-2013-14-7-r74-S2.XLS-Significant_sQTLs-Ensembl_Gene_ID
Caption: GLiMMPS, we analyzed the two human RNA-seq datasets on CEU LCL samples (CEU and CEU**2**)  Additional file 2Supplementary table S1. sQTL exons (FDR ≤0.1) and information of the most proximal sQTL SNPs  Click here for file
Genes (99): ATP5MC1 SNAPC5 SHMT1 PRKCD PSME2 PPIL3 SANBR LGALS9 GRAMD1A ITPA NCAPG2 ABI1 CFAP410 CDK7 ERAP2 SLC3A2 CLEC17A BFAR ARFGAP3 COX14 HLA-B HLA-DQA1 ANXA4 NDUFV3 RBM23 AMACR NDUFS5 CLEC2D RPLP2 PMF1 MMAB ATP5MJ FDPS TMEM120A RNF38 IFI44L OS9 FCRLA MRPL11 ITM2C ELP3 PARP2 SETD5 BCL2A1 CDC16 SEPTIN2 ZNF880 APIP NCALD ZBTB1 KDM2B HLA-DQB1 CD46 MACROD2 DGLUCY DDX51 ADAM15 SNX19 PPIE PILRB PARP15 SP140 ULK3 TOR1AIP1 U2AF1L4 RBIS UQCRB MRPL55 CAST GSKIP HK1 ORAI2 NTPCR ATP5MK DMAC2 PABPC4 PIEZO1 PRKRIP1 DHRS1 RPLP0 ARL6IP4 PSMG4 DRAM2 WARS1 ERMARD KLHDC4 PIGQ RPS2 UQCRH FGF11 RNH1 PTK2B MX1 RNPEP SFXN4 ACADM TRPT1 HMSD ITGB2

Column: gb-2013-14-7-r74-S2.XLS-Significant_sQTLs-Gene_Symbol
Genes (99): ATP5MC1 UQCRH DMAC2 ELP3 RPLP2 PRKCD TOR1AIP1 RPS2 PSMG4 FCRLA U2AF1L4 ABI1 HK1 RBIS TRPT1 ZBTB1 ACADM PRKRIP1 ERAP2 SNAPC5 IFI44L MMAB APIP LGALS9 PILRB CFAP410 HLA-DQA1 RBM23 CDC16 NTPCR CLEC2D SLC3A2 COX14 ORAI2 PMF1 PARP15 KLHDC4 BCL2A1 KDM2B SANBR NDUFS5 ARL6IP4 SNX19 DGLUCY ATP5MK CLEC17A HLA-B HMSD BFAR ADAM15 SFXN4 PABPC4 PTK2B CDK7 ITM2C SHMT1 HLA-DQB1 AMACR GSKIP ULK3 PPIE TMEM120A FDPS ANXA4 RPLP0 FGF11 ERMARD PSME2 DHRS1 ITPA DRAM2 MRPL11 ITGB2 OS9 SETD5 UQCRB RNPEP WARS1 ARFGAP3 RNH1 PIGQ ZNF880 ATP5MJ PIEZO1 NDUFV3 CD46 MX1 MACROD2 GRAMD1A NCAPG2 PARP2 RNF38 NBPF8 DDX51 PPIL3 MRPL55 CAST NCALD SP140

Column: gb-2013-14-7-r74-S4.XLS-RT-PCR_validation-Ensemble_Gene_ID; gb-2013-14-7-r74-S4.XLS-RT-PCR_validation-Gene_symbol; gb-2013-14-7-r74-S5.XLS-RT-PCRexoninclusionlevel-Ensemble_Gene_ID; gb-2013-14-7-r74-S5.XLS-RT-PCRexoninclusionlevel-Gene_symbol
Caption: To experimentally assess the robustness of GLiMMPS predictions, we randomly selected 2**4**  Additional file 4Supplementary table S3. Primers and RT-PCR results for validation of sQTLs  Click here for file
Genes (26): ARFGAP3 ATP5MK BCL2A1 RBM23 ITPA HMSD SHMT1 CAST MX1 PARP15 SANBR DMAC2 ERAP2 ITM2C DHRS1 SP140 PIGQ ACADM PPIL3 LGALS9 CLEC2D MRPL11 NTPCR RPLP0 NCAPG2 PTK2B

Column: gb-2013-14-7-r74.nxml--Gene
Caption: as transcription and RNA processing as opposed to coding (direct amino acid changes) mechanisms [30,3**1**]  The list of sQTL signals linked to GWAS signalsACADMDRAM2SP140CASTERAP2MRPL11ARL6IP4ULK3ATP5SLITPA
Genes (10): CAST MRPL11 ULK3 DRAM2 ITPA ARL6IP4 SP140 ERAP2 ACADM DMAC2
